Paper: PMC2771036
Gene lists read by software from the paper's tables and supplementary files (Rummagene). Names were converted to human gene symbols, whatever the organism studied; row order is not kept.

Column: 1471-2180-9-221-S13.XLS-Sheet1-Unnamed_1
Caption: top 100 probe sets associated with each burden are presented in Additional Files 12, **13**  Additional file 13Table S13. A list of the top 100 differentially expressed probe sets in the gingival tissues according to levels of 'Putative burden' in the adjacent pockets  Click here for file
Genes (67): AFF3, AGPAT3, AMPH, ANGPT1, AP4S1, ATP2C1, ATP6V1C1, BCAR3, BPGM, CACYBP, CAMP, CD28, CEACAM7, CHCHD4, CIAO1, CLMN, CLP1, COL14A1, CSF2RA, DIO2, DPH2, EMC7, FAM222B, GBF1, GGA2, GIT2, GLS2, GOLGA3, GPR155, HTR2A, IGSF10, IQCK, ITGA6, KDSR, LATS1, LCP2, LEPR, LILRA2, LRR1, MINDY3, MRPL19, NKAP, ODC1, OR3A3, PACSIN2, PDGFD, PHTF2, PRR14L, PTGER4, RASGRP2, RGMA, RIC8B, RRS1, SAR1B, SHQ1, SLC18A2, SLC2A12, SNED1, SNTB1, STPG1, TCF3, TNRC6C, TRAF1, UROD, ZBTB39, ZNF786, ZSWIM5

Column: 1471-2180-9-221-S12.XLS-Sheet1-Unnamed_1
Caption: the top 100 probe sets associated with each burden are presented in Additional Files **12**  Additional file 12Table S12. A list of the top 100 differentially expressed probe sets in the gingival tissues according to levels of 'Etiologic burden' in the adjacent pockets  Click here for file
Genes (68): ADA2, ATF5, BMP6, BTK, CD38, CHST2, CPNE5, CTH, DERL3, DNAJC1, E2F5, EDEM1, ERCC6, ERN1, FCRL5, FCRLA, FKBP11, FOXP2, GBF1, GNG7, GOLGA3, HERPUD1, HLA-DOB, ICAM4, IRF4, ITM2C, KCNA2, KCNN3, KLHL6, LAX1, MACROD2, MOGS, NAV2, NCF4, PCGF5, PDE4DIP, PDK1, PECAM1, PIM2, PIP5K1B, PKHD1L1, PLCG2, PLPP5, PPP3CC, PREB, PYCR2, RAB30, SEC11C, SEC14L1, SEL1L, SLAMF7, SPAG4, SPATS2, SPCS3, SRPRA, ST6GAL1, SYVN1, TCF3, TENT5C, TMEM156, TMEM39A, TNFRSF17, TPD52, TXNDC11, TXNDC15, TXNDC5, YIPF1, ZBP1

Column: 1471-2180-9-221-S14.XLSX-Sheet1-Unnamed_1
Caption: 100 probe sets associated with each burden are presented in Additional Files 12, 13, **14**  Additional file 14Table S14. A list of the top 100 differentially expressed probesets in the gingival tissues according to levels of 'Health-associated burden' in the adjacent pockets  Click here for file
Genes (64): ADISSP, ADNP2, ALDH2, ANGPT1, AOPEP, BRD7, C8orf58, CCL16, CCNJ, CD200R1, CD84, CDIP1, CDK14, CETN2, CFLAR, CIAO1, CREB5, CTPS1, DAB2, DAGLB, ENSA, EPB41L1, FAHD1, FOXN2, GALT, GCDH, GIMAP8, GLOD4, GSPT1, IGSF6, MAP4, MEAF6, MED1, METAP1D, MIB2, MORC4, MRPL58, MRPS26, MRPS9, MTA3, NECTIN3, NOP14, NSMCE2, PIK3CG, PTPRC, PVR, RANBP10, RBM15B, RRS1, SELENBP1, SETX, SLC11A1, SLC35A2, SSH2, SUDS3, TSR1, UBAC1, UBE2Q1, UNG, UXS1, ZBTB20, ZBTB48, ZNF512B, ZNF513
